Source: Rummagene, which extracts columns of genes from supplementary tables. Genes are given as human symbols even where the study used another organism, and not in the table's order.

Genes (10): CD82, EGR1, RBMS1, ENO3, BRD4, AGPS, IREB2, SLC38A1, DCAF7, AMN
Column: ms9-86-0856.nxml-Table_1-Unnamed_0

Paper: PMC10849420
